Paper: PMC2950064
Gene lists read by software from the paper's tables and supplementary files (Rummagene). Names were converted to human gene symbols, whatever the organism studied; row order is not kept.

Column: v1.xml-Table_1-Symbol
Genes (59): ABL1, AKT2, ANXA6, ARF4, ARF5, ASCL2, BCAR1, CALM1, CBLC, CCND1, CD59, CDH3, CXCL12, DCN, DDR2, DIXDC1, DLG4, DUSP4, DUSP6, DUSP7, EPHA5, ERBB3, FER, FGFR2, FLNA, GRB7, HSPA9, INPPL1, KLF10, LTK, MAP3K1, MAPK1, MATK, MSMO1, NEDD9, NOTCH2, PIK3R1, PIK3R2, PIN1, PKN2, PLSCR1, PPIA, PRKACB, PRKCD, PRKCE, PRKCZ, PTPRF, RAC1, RAPGEF1, RASA3, RET, RPS6KA5, SH2D3C, SHC1, SMAD2, SOS2, STAT3, TBL1Y, VAV3
